Paper: PMC5352412
Gene lists read by software from the paper's tables and supplementary files (Rummagene). Names were converted to human gene symbols, whatever the organism studied; row order is not kept.

Column: oncotarget-08-8436.nxml--Genes
Caption: being normalized by GAPDH. The primers for the PCR analysis are listed in Table **1**  Real-time PCR primer sequencesGAPDHNrf2MRTF-AHO-1NQO1Bcl-2Caspase-3
Genes (5): BCL2, GAPDH, HMOX1, MRTFA, NQO1
